Paper: PMC11625185
Source: Rummagene, which extracts columns of genes from supplementary tables. Genes are given as human symbols even where the study used another organism, and not in the table's order.

Column: dddt-18-5541.nxml-Table_3-Gene_symbol
Genes (15): TNF CCND1 FOS TP53 MAPK1 BCL2 HSP90AA1 AKT1 STAT3 ESR1 HIF1A CASP3 IL6 JUN MYC
